Paper: PMC9597181
Source: Rummagene, which extracts columns of genes from supplementary tables. Genes are given as human symbols even where the study used another organism, and not in the table's order.

Column: rsob.220229.nxml-Table_1-MCPH_genes
Caption: and several genes were mapped to MCPH loci as the most frequent mutations [58–60] (**table 1**)  MCPH genes identified in human microcephaly. The table summarizes MCPH genes identified in human microcephaly [66–69,71,148,149]microcephalinWDR62CDK5RAP2/CEP215CEP152ASPMCPAP, CENPJ, Sas-4STIL, SIL, Sas-5
Genes (6): STIL, ASPM, CDK5RAP2, WDR62, MCPH1, CPAP
